Source: Rummagene, which extracts columns of genes from supplementary tables. Genes are given as human symbols even where the study used another organism, and not in the table's order.

Genes (15): BTBD7 CFAP95 DLGAP2 FAR2 GALNT18 HNF1A KALRN PRKG1 RUNX1 SEMA3A SFXN4 SRRM4 TMEM108 TSPAN5 UVRAG
Column: 13073_2023_1273_MOESM1_ESM.xlsx-ST4a-Unnamed_5; 13073_2023_1273_MOESM1_ESM.xlsx-ST5a-Unnamed_5

Genes (22): ABO ANK2 CASZ1 CDK6 EDNRA FGA FOXF2 KCNK3 LRCH1 MMP12 NKX2-5 PDE3A PITX2 PRPF8 RGS7 SH2B3 SH3PXD2A TBX3 TSPAN2 WNT2B ZCCHC14 ZFHX3
Column: 13073_2023_1273_MOESM1_ESM.xlsx-ST4b-Unnamed_4; 13073_2023_1273_MOESM1_ESM.xlsx-ST5b-Unnamed_4

Genes (5): CASZ1 DLGAP1 PDE3A PRPF8 ZCCHC14
Column: 13073_2023_1273_MOESM1_ESM.xlsx-ST5c-Unnamed_4

Genes (240): AADAC AADACL2 ABHD13 ADCY8 ADGRF1 ADGRF5 AK8 ALCAM ANKMY1 ANKRD66 APPBP2 ARGLU1 ARHGDIB ARL8B ART4 ASAP1 ASB1 ATF7IP ATF7IP2 AURKA BARHL1 BBX BCAS1 BHLHE40 BIN1 BRIP1 CA10 CASS4 CBLB CCDC54 CCL24 CD109 CD47 CDKAL1 CEP170 CFAP77 CFAP90 CIITA CIP2A CLEC16A CLIC5 COL12A1 COL5A1 COPS9 COX11 CSTF1 CYP24A1 CYP27C1 CYP39A1 CYRIB DAOA DCTD DDX18 DDX31 DDX47 DDX54 DERA DEXI DUSP28 DZIP3 E2F3 EFNB2 EMP2 ENPP4 ENPP5 ERCC3 ERP27 FAM234B FASTKD3 FBXO15 FILIP1 GABBR1 GALNT9 GFI1B GPC1 GPR17 GPR87 GPRC5D GPX5 GPX6 GRIN2A GTF3C4 GTF3C5 GUCY2C H2AC11 H2AC12 H2AC17 H2BC11 H2BC12 H2BC17 H3C12 H4C16 H4C8 H4C9 HAPSTR1 HDAC4 HEBP1 HHLA2 HIP1 HRK HS6ST1 IFT54 IFT57 IGSF10 INTS2 IWS1 KIF2B LIG4 LIMS2 LINGO2 MAP3K2 MAS1L MBNL1 MDH2 MED12L MED13 MED13L MEP1A MGP MGST1 MIMS2 MTRR MYC MYH15 MYO16 MYO7B NACA2 NDUFA10 NELL1 NUBP1 OR14J1 OR2B6 OR2H2 OR6B2 OR6B3 OTOS P2RY12 P2RY13 P2RY14 PCDH18 PDE6H PFDN4 PLA2G7 PLBD1 PLD5 POM121C POM121L12 POM121L2 POR PRL PRMT3 PROC PRR21 PRSS16 PTPN18 PTPRO RBM19 RCAN2 RCC1L RERG RHBDD2 RIMBP2 RITA1 RNFT2 RNPEPL1 RTF2 RUNX2 RXRA SALL4 SCAND3 SEC61G SEMA5A SFSWAP SLC17A1 SLC17A2 SLC17A3 SLC17A5 SLC17A6 SLC25A27 SLC6A5 SLC7A11 SLITRK1 SLITRK6 SMCO3 SMIM21 SPACA9 SPRING1 STXBP4 STYXL1 SULF1 TAS2R1 TBX3 TBX4 TBX5 TDRD6 TG TIMM21 TMEM132B TMEM132D TOM1L1 TRIM27 TSC1 TSHZ2 TTF1 TWIST2 UBD VSTM2A WDR5 ZFP64 ZNF100 ZNF14 ZNF184 ZNF208 ZNF217 ZNF253 ZNF26 ZNF311 ZNF407 ZNF429 ZNF43 ZNF430 ZNF431 ZNF486 ZNF492 ZNF493 ZNF506 ZNF626 ZNF66 ZNF675 ZNF676 ZNF708 ZNF714 ZNF724 ZNF728 ZNF737 ZNF738 ZNF90 ZNF93 ZNF98 ZSCAN9
Column: 13073_2023_1273_MOESM1_ESM.xlsx-ST11-Unnamed_1

Genes (241): AADAC AADACL2 ABHD13 ADCY8 ADGRF1 ADGRF5 AK8 ALCAM ANKMY1 ANKRD66 APPBP2 ARGLU1 ARHGDIB ARL8B ART4 ASAP1 ASB1 ATF7IP ATF7IP2 AURKA BARHL1 BBX BCAS1 BHLHE40 BIN1 BRIP1 CA10 CASS4 CBLB CCDC54 CCL24 CD109 CD47 CDKAL1 CEP170 CFAP77 CFAP90 CIITA CIP2A CLEC16A CLIC5 COL12A1 COL5A1 COPS9 COX11 CSTF1 CYP24A1 CYP27C1 CYP39A1 CYRIB DAOA DCTD DDX18 DDX31 DDX47 DDX54 DERA DEXI DUSP28 DZIP3 E2F3 EFNB2 EMP2 ENPP4 ENPP5 ERCC3 ERP27 FAM234B FASTKD3 FBXO15 FILIP1 FNDC3A GABBR1 GALNT9 GFI1B GPC1 GPR17 GPR87 GPRC5D GPX5 GPX6 GRIN2A GTF3C4 GTF3C5 GUCY2C H2AC11 H2AC12 H2AC17 H2BC11 H2BC12 H2BC17 H3C12 H4C16 H4C8 H4C9 HAPSTR1 HDAC4 HEBP1 HHLA2 HIP1 HRK HS6ST1 IFT54 IFT57 IGSF10 INTS2 IWS1 KIF2B LIG4 LIMS2 LINGO2 MAP3K2 MAS1L MBNL1 MDH2 MED12L MED13 MED13L MEP1A MGP MGST1 MIMS2 MTRR MYC MYH15 MYO16 MYO7B NACA2 NDUFA10 NELL1 NUBP1 OR14J1 OR2B6 OR2H2 OR6B2 OR6B3 OTOS P2RY12 P2RY13 P2RY14 PCDH18 PDE6H PFDN4 PLA2G7 PLBD1 PLD5 POM121C POM121L12 POM121L2 POR PRL PRMT3 PROC PRR21 PRSS16 PTPN18 PTPRO RBM19 RCAN2 RCC1L RERG RHBDD2 RIMBP2 RITA1 RNFT2 RNPEPL1 RTF2 RUNX2 RXRA SALL4 SCAND3 SEC61G SEMA5A SFSWAP SLC17A1 SLC17A2 SLC17A3 SLC17A5 SLC17A6 SLC25A27 SLC6A5 SLC7A11 SLITRK1 SLITRK6 SMCO3 SMIM21 SPACA9 SPRING1 STXBP4 STYXL1 SULF1 TAS2R1 TBX3 TBX4 TBX5 TDRD6 TG TIMM21 TMEM132B TMEM132D TOM1L1 TRIM27 TSC1 TSHZ2 TTF1 TWIST2 UBD VSTM2A WDR5 ZFP64 ZNF100 ZNF14 ZNF184 ZNF208 ZNF217 ZNF253 ZNF26 ZNF311 ZNF407 ZNF429 ZNF43 ZNF430 ZNF431 ZNF486 ZNF492 ZNF493 ZNF506 ZNF626 ZNF66 ZNF675 ZNF676 ZNF708 ZNF714 ZNF724 ZNF728 ZNF737 ZNF738 ZNF90 ZNF93 ZNF98 ZSCAN9
Column: 13073_2023_1273_MOESM1_ESM.xlsx-ST11-Unnamed_8

Genes (21): ABO ANK2 CDK6 EDNRA FGA FOXF2 KCNK3 LRCH1 MMP12 NKX2-5 PDE3A PITX2 PRPF8 RGS7 SH2B3 SH3PXD2A TBX3 TSPAN2 WNT2B ZCCHC14 ZFHX3
Column: 13073_2023_1273_MOESM1_ESM.xlsx-ST13b-Additional_File_1_Table_S13b_Functional_annotations_of_genetic_loci_associated_with_stroke_in_MEGASTROKE

Genes (53): ABO ANKRD33 ATP2B1 BNC2 CASZ1 CENPQ COBL COL4A2 DEFB1 EVX1 F11 FGA FGF5 FIGN FOXF2 FURIN GRK5 HDAC9 HOXC4 HTRA1 ILF3 KCNK3 LAMC1 LDLR LPA LRCH1 LSP1 MMP12 MTMR4 NBEAL1 NOS3 PDE3A PIK3CG PITX2 PLSCR5 PMF1 PRDM16 PROCR PRRX1 PTCH1 PTPN11 RPRML SH2B3 SH3PXD2A SLC22A7 SWAP70 TAP1 THADA THAP5 TLNRD1 WNT2B ZCCHC14 ZFHX3
Column: 13073_2023_1273_MOESM1_ESM.xlsx-ST13d-Additional_File_1_Table_S13d_Functional_annotations_of_genetic_loci_associated_with_stroke_in_GIGASTROKE

Paper: PMC10840175
